Paper: PMC7617331
Gene lists read by software from the paper's tables and supplementary files (Rummagene). Names were converted to human gene symbols, whatever the organism studied; row order is not kept.

Column: EMS202361-supplement-Supplementary_Materials.pdf-5-Unnamed_0
Genes (19): AGTR2, ANO10, ASGR1, BCAP31, CCKAR, CHRM1, CYP4V2, FDFT1, MC1R, OPRK1, PRNP, SLC12A4, SOAT1, TAAR5, TRAM2, TRPC6, VAMP2, VAMP4, VAMP8
